Paper: PMC11882768
Gene lists read by software from the paper's tables and supplementary files (Rummagene). Names were converted to human gene symbols, whatever the organism studied; row order is not kept.

Column: CPR-58-e13771-s002.xlsx-Supplementary_Table_1-Gene_Symbol
Genes (50): ATP5PB, ATXN2, BAG6, BAX, CCDC174, CDK9, CDKN1C, CHD7, CHEK2, CLIC4, CWC25, DDX46, DPH1, FAAP100, GTF2I, HSD11B1L, KMT5A, KPNA2, MIDN, MNT, NCAPG, NCOA5, NF2, PLK3, PMAIP1, POLA2, PPM1G, PPP4R2, PPP6R3, PRKACG, PTEN, RAD9A, RB1, RBL1, RLF, RPL8, SENP1, SENP5, SSU72, SUFU, TP53, TP53BP1, TRIM35, TRIP12, USP28, VSX2, WDHD1, WRAP53, ZC3HC1, ZMYM2

Column: CPR-58-e13771-s002.xlsx-Supplementary_Table_2-Gene_Symbol
Genes (11): BAX, FLCN, NF2, NR6A1, PMAIP1, PTEN, RARA, TP53, TP53BP1, USP28, ZMYM2
